Paper: PMC8105110
Gene lists read by software from the paper's tables and supplementary files (Rummagene). Names were converted to human gene symbols, whatever the organism studied; row order is not kept.

Column: DM2021-9953234.nxml--Gene_name
Caption: significant difference between the COPD group and the exposed control group (P < 0.05, **Table 3**)  Genes showing significant changes between the COPD group and the exposure control group by microarray analysisESDPRKRIRRAB3IPARHGAP26CBR3MEIS1CEMP1TTC13EDEM3ZNF737PCDH15CARD8ZNF799SLC35F4C8orf48TMTC2NPR3LAMA1FBXW2BCKDHBSYNE1SPEF2COL15A1CDK17ZNF461TFECNTNG1ZNF789FAM83GSCNM1TP53I11TMEM63AAOC3HAND2ZCCHC16B3GNT4FBXO25C1orf220OFD1
Genes (38): CARD8 COL15A1 C8orf48 LAMA1 SPEF2 ZNF461 ZNF737 SACK1G OFD1 EDEM3 ESD MEIS1 B3GNT4 HAND2 ARHGAP26 TP53I11 FBXO25 NTNG1 RTL4 THAP12 SYNE1 TFEC NPR3 AOC3 FBXW2 CEMP1 SLC35F4 CDK17 TTC13 ZNF789 ZNF799 BCKDHB TMTC2 SCNM1 CBR3 PCDH15 RAB3IP TMEM63A
